Paper: PMC12673788
Source: Rummagene, which extracts columns of genes from supplementary tables. Genes are given as human symbols even where the study used another organism, and not in the table's order.

Column: 12967_2025_7484_MOESM1_ESM.docx-5-Gene
Genes (19): BMP2K CDKL5 CENPK COPS6 CPSF4 DCLK1 DPP8 E2F7 EDNRB IKZF1 NSUN7 POU5F1 PRDM5 PROM1 RAB6B SOX6 STK31 TNIK YBX3

Column: 12967_2025_7484_MOESM1_ESM.docx-6-Protein
Genes (16): BMP2K CDKL5 CENPK CPSF4 DCLK1 DPP8 E2F7 EDNRB IKZF1 NSUN7 POU5F1 PRDM5 RAB6B STK31 TNIK YBX3

Column: 12967_2025_7484_MOESM3_ESM.xlsx-604_different_expressed_genes-604_different_expressed_genes_log2FoldChange_1
Genes (354): ACP5 ADH1B AGXT2 AKR1C2 AKR1C4 ALDH1A3 ALX1 ANKK1 ANPEP APCDD1L AQP2 ASB12 ASTL ATP2B3 ATP6V0A4 BDKRB1 BMP3 BMP5 CA3 CA6 CABP7 CACNA1I CAPN6 CARNS1 CARTPT CBLN1 CBLN2 CCBE1 CCDC175 CCL13 CCL18 CCL23 CCNP CD209 CD5L CD70 CDH18 CFHR5 CHODL CIDEA CLCA2 CLEC10A CLEC4G CLMP CLRN1 CNGA3 CNGB1 CNTN3 CNTNAP4 COL11A1 COL12A1 COL13A1 COL1A1 COL1A2 COL3A1 COL5A1 COL6A3 COPS6 CPA6 CR1 CSDC2 CSF3 CUX2 CWH43 CXCL13 CXCL6 CYP26A1 CYP27C1 DAZL DCAF12L2 DCLK1 DEFB124 DHRS7C DIO3 DKK1 DKK2 DLK1 DNAAF6 DPT DSC3 DSCAML1 DTHD1 DUSP9 EBF3 ECEL1 EIF4E1B ELFN2 ENTPD8 EPYC EREG EVA1A F5 FABP4 FAM20A FAP FCRL5 FGF5 FGF7 FOLR2 FOXE1 FREM3 FST FSTL5 GABRR1 GALNT14 GATA6 GBA3 GBP7 GDF6 GFRA1 GJB2 GLI1 GLP1R GLT8D2 GPC3 GPR22 GPR6 GREM1 GREP1 GRIN1 GRIP1 GSDMA H2BC10 H4C13 HGD HHIP HMX1 HRH3 HS3ST5 HSD17B2 HSPB3 HTR1A IGF2BP1 IGFBP6 IL11 IL20RA IL31RA IL5RA INHBA IRS4 ISL1 ISLR ITLN1 JCHAIN KANK4 KCNE5 KCNG3 KCNJ12 KCNJ9 KERA KHDRBS2 KISS1 KISS1R KLK6 KLK7 KNCN KRT15 KRT18 KRT19 KRT31 KRT78 KRT79 LCE1C LCN10 LCN2 LGI3 LGR5 LGR6 LHX1 LHX8 LILRB5 LIN28B LMX1A LOXL2 LRFN2 LRIT2 LRRC9 LUM LY75-CD302 LYVE1 MAB21L2 MAG MAGEA6 MAGEC1 MAGEC2 MARCHF11 MARCO MARVELD3 MBP MCEMP1 MCTP2 MET MFAP2 MIPOL1 MLPH MME MOBP MPPED1 MRC1 MRGPRE MSC MXRA5 MYH1 MYH4 MYH8 MYRF MZB1 NEFM NKX6-2 NMUR2 NOS2 NPFFR2 NPNT NTF3 NUTM2F OPALIN OPRM1 OR10Q1 OR2L13 OR4N2 OSR1 OSTN OTOG OTOR OTOS OTX1 P4HA3 PACSIN1 PAEP PAX1 PAX2 PAX9 PCDH15 PCDH20 PCDHA9 PCDHGB3 PCOLCE PCSK6 PF4V1 PGA3 PITX3 PIWIL3 PLA2G3 PMAIP1 PNMA5 POPDC3 POU5F1 PRAME PRG4 PRKCG PROM1 PSG11 PTGER2 PTGER3 PTGES PTGFR PVALB PWWP3B RANBP17 RASL11B RASSF6 RBFOX3 RBP3 REG1A REG4 REM1 REPS2 RETN RFLNA RGS22 RNASE1 RNF212 ROR2 RTL3 RTP3 SCGB3A2 SCN4A SDR16C5 SDR42E2 SEC14L5 SEMA3C SFRP2 SFRP5 SIGLEC6 SIM1 SIX6 SKOR2 SLC10A4 SLC1A6 SLC25A21 SLC34A2 SLC6A15 SLC6A7 SLIT3 SLITRK1 SLITRK6 SMOC1 SMPX SNCG SOAT2 SOX6 SP8 SPATA31F1 SPATA46 SRY SSTR1 SSTR4 STEAP4 STRA6 SULT1E1 SUSD5 SV2B SYCE1 SYT10 TACR1 TAT TBC1D3E TECTB TEX44 TFAP2C TFPI2 TLX1 TMEM200A TMEM235 TMEM244 TNNT3 TP63 TRABD2B TRARG1 TRHDE TRIM63 TSHR TSPAN8 TWIST2 UCN2 USP29 UTS2 VAX1 VEGFC VIPR2 WFIKKN2 WNT2 WNT3A WNT7B XDH ZAR1 ZFP57 ZNF208 ZNF488 ZNF560 ZNF676 ZNF679 ZNF728 ZNF98

Column: 12967_2025_7484_MOESM3_ESM.xlsx-116_genes_positively_correlated-116_genes_positively_correlated_with_NSUN7_log2FoldChange_1
Genes (64): ANKK1 AQP2 CA3 CA6 CCDC175 CCNP CFHR5 CHODL CLRN1 CNGA3 COPS6 CWH43 CXCL13 DCLK1 DNAAF6 DTHD1 ENTPD8 GBA3 GBP7 GREP1 HGD IL20RA IL5RA KCNE5 KISS1R LGR6 LRRC9 MAB21L2 MARVELD3 MRGPRE NOS2 NPNT OSTN OTOG OTOR OTOS OTX1 PAX2 PCDHGB3 POU5F1 PROM1 PSG11 REG1A RGS22 RNF212 RTP3 SCN4A SDR42E2 SIX6 SLC10A4 SLC34A2 SOX6 SP8 SPATA31F1 SPATA46 SRY TAT TECTB TEX44 TP63 TRARG1 USP29 WFIKKN2 ZAR1

Column: 12967_2025_7484_MOESM5_ESM.xlsx-DCLK1_cor_p_0_4-gene_name
Genes (288): ABCC9 ABLIM1 ABR ACO2 ADCY2 ADCY8 ADCYAP1R1 ADD3 AGPAT3 AHCYL1 AHNAK AKAP11 AKAP19 AKTIP ALAD ALDH4A1 AMOT ANK2 ANKFY1 ANKRD9 ANOS1 AP5M1 APC AQP4 ARAP2 ARHGAP26 ARHGAP5 ARHGEF4 ARL8B ATP1A2 ATP1B1 ATP2B4 B3GAT2 B3GLCT BAIAP3 BBOX1 BEND6 BLTP1 BMP2K BMPR1B C14orf132 CAB39 CACHD1 CAMK1D CAMK2G CCDC85A CCDC91 CD38 CDC42SE2 CDHR3 CDKL5 CELSR2 CENPK CFAP221 CFAP263 CHST15 CIPC CLIP1 CMTM4 CNTNAP1 CPSF4 CTNND2 CYLD CYP46A1 DAAM1 DAAM2 DAPK1 DCLK2 DDAH1 DENND6B DIPK1A DLGAP2 DMD DNAAF11 DNAAF9 DNAH7 DNAL1 DOCK4 DOCK7 DPP8 DTNA DYNC1LI2 DYNC2H1 E2F7 EDNRB EFCAB14 EFCAB6 EFR3A ELMO2 ENTREP1 EPHA4 EPM2A EPS15 ETNPPL EXOC6B EXPH5 EZR FAM135B FAM161B FAM167A FAM169A FAM171B FAM199X FAM227A FARP1 FAT3 FBXL17 FGF2 FIG4 FMN2 FRMPD2 FSD1L GAN GAREM1 GCC2 GJA1 GNAQ GORASP1 GPM6B GPR75 GPR88 GRAMD2B GRK3 GRM1 HEPACAM HIPK1 HIVEP2 HSDL2 HSPB8 HTR2A IGSF1 IKZF1 IL33 IMPA1 INPP4A IPCEF1 ITGA6 ITPKB ITPR2 ITSN1 KATNAL1 KBTBD11 KCNN3 KIAA1549L KIAA1671 KIF1B KLHL5 KPNA1 LHFPL1 LIMCH1 LIX1 LRRC8B LZTFL1 MACIR MAGI3 MAP1B MAP3K5 MAP6 MAP7 MAPK1 MAPK10 MAPRE2 MASP1 MAST4 MBNL2 MEF2C MEGF8 MGAT4C MIGA1 MLC1 MOCS2 MPDZ MRAS MTM1 NADK2 NAPG NEBL NEK1 NEK11 NKAIN3 NOS1AP NR3C2 NRG3 NSMF NT5DC3 NTRK2 OGFRL1 OPTN OSBPL1A OXCT1 PALS1 PAQR8 PAX6 PCDH10 PCDHGC5 PEX11A PHACTR2 PIK3CB PINK1 PITPNA PLCH1 PLCXD3 PLPP3 PLSCR4 PNMA2 PNPLA8 PPFIA1 PPP2R2B PPP3CA PPP4R4 PRDM5 PRKAG2 PRNP PSAT1 PTCHD1 PTPRD PTPRF RAB23 RAB30 RAB6B RABEP1 RANBP3L RASGRF1 RASGRP1 RAVER2 REEP5 RFX4 RGL1 RIMS3 RNF11 RNF6 ROBO2 S1PR1 SEPTIN11 SERINC1 SIDT1 SIRPA SLC15A2 SLC1A3 SLC1A4 SLC20A2 SLC25A53 SLC4A4 SLC51B SLC7A11 SLC9A6 SLCO1C1 SNN SORBS1 SORL1 SPATA2 SPIN1 SPTBN1 SSPN STON2 STUM SYNPO2 TACC1 TENM4 TJP1 TJP2 TLCD4 TLN2 TMC1 TMEM150C TMEM47 TMEM65 TMTC1 TNIK TRIM2 TRIM37 TSC22D2 TTPA UBLCP1 UTRN VAPB VPS13D VPS8 WDR31 WDR47 WDR49 WDR7 WFS1 WIPF2 WSB2 WWC1 ZNF774 ZYG11B

Column: 12967_2025_7484_MOESM5_ESM.xlsx-DCLK1_cor_p_0_4-gene_id
Genes (286): ABCC9 ABLIM1 ABR ACO2 ADCY2 ADCY8 ADCYAP1R1 ADD3 AGPAT3 AHCYL1 AHNAK AKAP11 AKAP19 AKTIP ALAD ALDH4A1 AMOT ANK2 ANKFY1 ANKRD9 ANOS1 AP5M1 APC AQP4 ARAP2 ARHGAP26 ARHGAP5 ARHGEF4 ARL8B ATP1A2 ATP1B1 ATP2B4 B3GAT2 B3GLCT BAIAP3 BBOX1 BEND6 BLTP1 BMP2K BMPR1B C14orf132 CAB39 CACHD1 CAMK1D CAMK2G CCDC85A CCDC91 CD38 CDC42SE2 CDHR3 CDKL5 CELSR2 CFAP221 CFAP263 CHST15 CIPC CLIP1 CMTM4 CNTNAP1 CTNND2 CYLD CYP46A1 DAAM1 DAAM2 DAPK1 DCLK2 DDAH1 DENND6B DIPK1A DLGAP2 DMD DNAAF11 DNAAF9 DNAH7 DNAL1 DOCK4 DOCK7 DPP8 DTNA DYNC1LI2 DYNC2H1 EDNRB EFCAB14 EFCAB6 EFR3A ELMO2 ENTREP1 EPHA4 EPM2A EPS15 ETNPPL EXOC6B EXPH5 EZR FAM135B FAM161B FAM167A FAM169A FAM171B FAM199X FAM227A FARP1 FAT3 FBXL17 FGF2 FIG4 FMN2 FRMPD2 FSD1L GAN GAREM1 GCC2 GJA1 GNAQ GORASP1 GPM6B GPR75 GPR88 GRAMD2B GRK3 GRM1 HEPACAM HIPK1 HIVEP2 HSDL2 HSPB8 HTR2A IGSF1 IL33 IMPA1 INPP4A IPCEF1 ITGA6 ITPKB ITPR2 ITSN1 KATNAL1 KBTBD11 KCNN3 KIAA1549L KIAA1671 KIF1B KLHL5 KPNA1 LHFPL1 LIMCH1 LIX1 LRRC8B LZTFL1 MACIR MAGI3 MAP1B MAP3K5 MAP6 MAP7 MAPK1 MAPK10 MAPRE2 MASP1 MAST4 MBNL2 MEF2C MEGF8 MGAT4C MIGA1 MLC1 MOCS2 MPDZ MRAS MTM1 NADK2 NAPG NEBL NEK1 NEK11 NKAIN3 NOS1AP NR3C2 NRG3 NSMF NT5DC3 NTRK2 OGFRL1 OPTN OSBPL1A OXCT1 PALS1 PAQR8 PAX6 PCDH10 PCDHGC5 PEX11A PHACTR2 PIK3CB PINK1 PITPNA PLCH1 PLCXD3 PLPP3 PLSCR4 PNMA2 PNPLA8 PPFIA1 PPP2R2B PPP2R5C PPP3CA PPP4R4 PRDM5 PRKAG2 PRNP PSAT1 PTCHD1 PTPRD PTPRF RAB23 RAB30 RAB6B RABEP1 RANBP3L RASGRF1 RASGRP1 RAVER2 REEP5 RFX4 RGL1 RIMS3 RNF11 RNF6 ROBO2 S1PR1 SEPTIN11 SERINC1 SIDT1 SIRPA SLC15A2 SLC1A3 SLC1A4 SLC20A2 SLC25A53 SLC4A4 SLC51B SLC7A11 SLC9A6 SLCO1C1 SNN SORBS1 SORL1 SPATA2 SPIN1 SPTBN1 SSPN STON2 STUM SYNPO2 TACC1 TENM4 TJP1 TJP2 TLCD4 TLN2 TMC1 TMEM150C TMEM232 TMEM47 TMEM65 TMTC1 TNIK TRIM2 TRIM37 TSC22D2 TTPA UBLCP1 UTRN VAPB VPS13D VPS8 WDR31 WDR47 WDR49 WDR7 WFS1 WIPF2 WSB2 WWC1 ZNF774 ZYG11B

Column: 12967_2025_7484_MOESM5_ESM.xlsx-OCT4_cor_p_0_4-gene_name
Genes (68): ACCS AP4B1 AP4M1 ATAD3B BMP2K C21orf58 CALML6 CCDC150 CD101 CDC20 CDKL5 CENPA CENPK CHRNA10 CPSF4 DPP8 DSN1 E2F7 ECHDC2 EDNRB FAM111A FBXO43 FCHSD1 GAS2L3 GNRH2 GPS2 GUSB HAUS5 HPX IFT25 IKZF1 KNTC1 LIG1 LRGUK MOV10 MUTYH MXD3 MZF1 NPEPL1 NUP85 PABPC1L PHYKPL PMFBP1 PNKP POLD1 PRDM5 PSRC1 RAB6B RAD54L RASSF1 REEP4 SLC2A4RG SRRT STIL TCF19 TCIRG1 TNFRSF14 TNIK TP53I13 TRAF5 TRIM45 TROAP TSLIG1 WDR62 WDR90 XRCC2 ZNF530 ZNF789

Column: 12967_2025_7484_MOESM5_ESM.xlsx-OCT4_cor_p_0_4-gene_id
Genes (61): ACCS AP4B1 AP4M1 ATAD3B C1orf159 C21orf58 C2orf92 CALML6 CCDC150 CD101 CDC20 CENPA CENPK CHRNA10 CPSF4 DSN1 E2F7 ECHDC2 FAM111A FBXO43 FCHSD1 GAS2L3 GNRH2 GPS2 GUSB HAUS5 HPX IFT25 KNTC1 LIG1 LRGUK MOV10 MUTYH MXD3 MZF1 NUP85 PABPC1L PHYKPL PMFBP1 PNKP POLD1 PSRC1 RAD54L RASSF1 REEP4 SLC2A4RG SRRT STIL TCF19 TCIRG1 TNFRSF14 TP53I13 TRAF5 TRIM45 TROAP TSLIG1 WDR62 WDR90 XRCC2 ZNF530 ZNF789

Column: 12967_2025_7484_MOESM5_ESM.xlsx-Venne_panel-Only_OCT4_related
Genes (57): ACCS AP4B1 AP4M1 ATAD3B C21orf58 CALML6 CCDC150 CD101 CDC20 CENPA CHRNA10 DSN1 ECHDC2 FAM111A FBXO43 FCHSD1 GAS2L3 GNRH2 GPS2 GUSB HAUS5 HPX IFT25 KNTC1 LIG1 LRGUK MOV10 MUTYH MXD3 MZF1 NPEPL1 NUP85 PABPC1L PHYKPL PMFBP1 PNKP POLD1 PSRC1 RAD54L RASSF1 REEP4 SLC2A4RG SRRT STIL TCF19 TCIRG1 TNFRSF14 TP53I13 TRAF5 TRIM45 TROAP TSLIG1 WDR62 WDR90 XRCC2 ZNF530 ZNF789

Column: 12967_2025_7484_MOESM5_ESM.xlsx-Venne_panel-Only_DCLK1_related
Genes (277): ABCC9 ABLIM1 ABR ACO2 ADCY2 ADCY8 ADCYAP1R1 ADD3 AGPAT3 AHCYL1 AHNAK AKAP11 AKAP19 AKTIP ALAD ALDH4A1 AMOT ANK2 ANKFY1 ANKRD9 ANOS1 AP5M1 APC AQP4 ARAP2 ARHGAP26 ARHGAP5 ARHGEF4 ARL8B ATP1A2 ATP1B1 ATP2B4 B3GAT2 B3GLCT BAIAP3 BBOX1 BEND6 BLTP1 BMPR1B C14orf132 CAB39 CACHD1 CAMK1D CAMK2G CCDC85A CCDC91 CD38 CDC42SE2 CDHR3 CELSR2 CFAP221 CFAP263 CHST15 CIPC CLIP1 CMTM4 CNTNAP1 CTNND2 CYLD CYP46A1 DAAM1 DAAM2 DAPK1 DCLK2 DDAH1 DENND6B DIPK1A DLGAP2 DMD DNAAF11 DNAAF9 DNAH7 DNAL1 DOCK4 DOCK7 DTNA DYNC1LI2 DYNC2H1 EFCAB14 EFCAB6 EFR3A ELMO2 ENTREP1 EPHA4 EPM2A EPS15 ETNPPL EXOC6B EXPH5 EZR FAM135B FAM161B FAM167A FAM169A FAM171B FAM199X FAM227A FARP1 FAT3 FBXL17 FGF2 FIG4 FMN2 FRMPD2 FSD1L GAN GAREM1 GCC2 GJA1 GNAQ GORASP1 GPM6B GPR75 GPR88 GRAMD2B GRK3 GRM1 HEPACAM HIPK1 HIVEP2 HSDL2 HSPB8 HTR2A IGSF1 IL33 IMPA1 INPP4A IPCEF1 ITGA6 ITPKB ITPR2 ITSN1 KATNAL1 KBTBD11 KCNN3 KIAA1549L KIAA1671 KIF1B KLHL5 KPNA1 LHFPL1 LIMCH1 LIX1 LRRC8B LZTFL1 MACIR MAGI3 MAP1B MAP3K5 MAP6 MAP7 MAPK1 MAPK10 MAPRE2 MASP1 MAST4 MBNL2 MEF2C MEGF8 MGAT4C MIGA1 MLC1 MOCS2 MPDZ MRAS MTM1 NADK2 NAPG NEBL NEK1 NEK11 NKAIN3 NOS1AP NR3C2 NRG3 NSMF NT5DC3 NTRK2 OGFRL1 OPTN OSBPL1A OXCT1 PALS1 PAQR8 PAX6 PCDH10 PCDHGC5 PEX11A PHACTR2 PIK3CB PINK1 PITPNA PLCH1 PLCXD3 PLPP3 PLSCR4 PNMA2 PNPLA8 PPFIA1 PPP2R2B PPP3CA PPP4R4 PRKAG2 PRNP PSAT1 PTCHD1 PTPRD PTPRF RAB23 RAB30 RABEP1 RANBP3L RASGRF1 RASGRP1 RAVER2 REEP5 RFX4 RGL1 RIMS3 RNF11 RNF6 ROBO2 S1PR1 SEPTIN11 SERINC1 SIDT1 SIRPA SLC15A2 SLC1A3 SLC1A4 SLC20A2 SLC25A53 SLC4A4 SLC51B SLC7A11 SLC9A6 SLCO1C1 SNN SORBS1 SORL1 SPATA2 SPIN1 SPTBN1 SSPN STON2 STUM SYNPO2 TACC1 TENM4 TJP1 TJP2 TLCD4 TLN2 TMC1 TMEM150C TMEM47 TMEM65 TMTC1 TRIM2 TRIM37 TSC22D2 TTPA UBLCP1 UTRN VAPB VPS13D VPS8 WDR31 WDR47 WDR49 WDR7 WFS1 WIPF2 WSB2 WWC1 ZNF774 ZYG11B

Column: 12967_2025_7484_MOESM5_ESM.xlsx-Venne_panel-OCT4_related_AND_DCLK1_related
Genes (11): BMP2K CDKL5 CENPK CPSF4 DPP8 E2F7 EDNRB IKZF1 PRDM5 RAB6B TNIK
